Gene lists read by software from the paper's tables and supplementary files (Rummagene). Names were converted to human gene symbols, whatever the organism studied; row order is not kept.

Genes (304): CALCB, PLA2G1B, RTN4RL1, STOML1, ADGRB2, APOLD1, SHC1, SOX5, PECAM1, SLC36A1, MMP7, SPIRE2, GPNMB, ABCB4, ABI3BP, MBP, KCNK16, ZFAND4, MEIS2, CRISPLD2, EPHA4, TNFRSF19, NEURL1B, C19orf12, SOCS3, CCN3, CROCC, IFIT3, SUSD2, IGF2, FAM167B, ENTR1, IFI27L2, ANO1, IGLL1, HPSE, JAKMIP1, UBA1, NSMF, ERCC6L2, CCN5, FER, STON1-GTF2A1L, LACC1, IFI6, WNT9A, MVP, CFHR4, RHOV, COL9A1, B3GALT5, SERINC2, PLEKHD1, ANTXRL, SYT8, EPSTI1, TNFAIP2, NEK1, BRD9, RALGAPA1, BPTF, SAA2, HIC2, ARHGEF9, CORO1B, ADAM20, CEP290, FOXI1, ARG2, TXK, CA6, TSHZ2, KLF5, GNB3, GP1BB, EREG, RILP, CYP2C18, PCNT, PYROXD2, ZNF236, CLEC2B, SHISA5, STING1, CSF2RA, THSD7A, PDK4, PGPEP1L, CISH, ETNPPL, HOXA2, ASCL3, CYYR1, PI4KB, ALDOC, LRRC37A, IFITM3, TRPV3, CDH11, SAXO2, CDH5, NOX1, ZC3H11D, B3GNT7, CFAP73, FGFBP2, FREM1, TBKBP1, RRAD, BPIFB3, C1R, KCNK17, CMTR1, IGFBP5, CNTRL, TMEM198, LRRC17, ASPDH, LYG2, ACVR1C, WFDC2, NEDD4, CHPF, BLVRA, PPM1J, SCNN1D, ARHGAP29, HOXB7, AP1M2, HLF, CCR4, CHRNA5, STARD5, PCK1, IFITM1, TMBIM1, EVI2A, FGF11, SLC26A11, PPBP, PHTF2, TMEM248, C5, EMSY, PRELP, CDK5RAP2, RGS5, DNAJC21, CDKN1A, EPHA2, INSRR, PGC, ADAMTSL5, TNFRSF6B, MAPK8IP3, SYNE1, KAZN, CEP135, RSAD2, NRXN1, FMOD, THBS1, WDFY4, SETBP1, PTCHD3, SAMD9L, MYBPH, RBBP8NL, STAT2, MITD1, TBX19, KDR, WNT5A, PAPPA, SEMA3B, RAI14, CCDC18, SLC6A13, LYST, POLQ, GDF15, CDCP2, MPP4, GLP2R, CCAR1, UBE2E2, RTTN, CMPK2, BCL2L1, MAB21L3, FLT3, MOV10, PCMTD1, GRIA3, OTOA, SLC22A2, ANKRD2, MYH11, PGGHG, DMD, MYO18B, TYRP1, SLC7A8, KLHL10, C4B, MTCH2, TRABD2B, TC2N, VWF, RBP4, ERMN, MX1, TACR2, CD8A, AGBL2, SERPING1, RAX, CYP24A1, MAP7D3, ZEB1, ASB12, OPRL1, MYOM2, RPGRIP1L, SLC26A1, SLC23A1, RUFY2, TUBE1, ZNF831, TNNT3, SMYD1, AHI1, TENT5A, ECEL1, PRLR, INHBA, CALD1, MSX1, PZP, IL10, CHPT1, TOGARAM2, SLC44A2, COL1A1, STC2, SOCS1, MMP2, NFKBIE, OASL, PLAC8, GAS2L1, UBE2L6, MST1, SUCNR1, TET1, MMRN2, CCDC141, KCNJ4, TRH, SLIT3, GPRC5A, TOX3, TMEM131L, PTGS2, TSPAN1, CXCL8, TRIB1, SNX10, TNFSF15, PDE9A, HBQ1, TAPBP, MAFF, MYOM3, SLC7A4, SFI1, F3, CTSE, DOCK3, CCDC66, PIANP, IRF7, RASAL1, MEIG1, CALCRL, LY6E, CELA1, DHX58, NFIL3, ITGA11, GBP6, JCAD, CUBN, SH3GL3, HELZ2, ANKFN1, DOCK10, PDE1B, GFPT2, SSTR3, COL12A1, NCAM1, NOXO1, BIRC7
Column: 41598_2021_99566_MOESM5_ESM.xlsx-LB_week10-16-Unnamed_5
Caption: mRNA expression with the highest number of DEGs between week 16 and 24 (Table **S4**)  Supplementary Information 5

Genes (553): SSPN, KRT23, CADM3, TMEM47, ANGPT4, IL22, FBLN5, ADAMTS1, HPSE2, CXCL14, CYGB, COL13A1, CYP2C18, GJC2, FSHR, HGF, IL20RA, CCN4, MMRN2, MYCT1, DUSP26, CCL19, CSF3, SHISA4, REEP1, RAMP2, COL9A1, BICC1, GPR20, ODF2L, TMTC1, ACTA1, TMEM200B, SOX18, MAPK12, B3GALT5, FIBIN, FGD5, GHR, NOX4, SPNS3, WNT2B, TMEM132E, HEY1, PTCHD1, CAVIN1, PPDPFL, CFAP97D1, NTNG1, IGFBP7, IL33R, KIRREL1, ADGRL3, MCAM, ADCY3, ANO1, CYP1A1, CD36, ARSD, MEOX2, GASK1B, DLC1, VSTM4, GUCY1B1, KCNMB2, ITGA7, VWA1, OLFML2B, NTN4, EMCN, CDH23, RFLNA, ELL2, OLFM3, TUBA3E, RAB34, LOXL1, LRRN4, IL11RA, KCNS3, LAMA5, LOXL2, CELSR2, C1QTNF6, ALPL, ENG, TMEM252, RASL11B, DDO, DAB2, HES1, SERPINH1, CD34, COLEC12, FGL2, ETNPPL, C1QTNF8, SDK2, SNCAIP, RIOK3, GPAT2, MYL9, SLC6A11, TMEM108, OLFML3, ABLIM3, STK32C, TMEFF2, TFPI, ST6GALNAC5, JAM3, EPHA5, TGFBR3, CDH5, STMN2, DUOXA1, AQP5, HHIP, BEND6, PDE9A, DIPK2B, DYSF, FAT4, HLX, RGCC, AGTR2, GLP2R, RARRES2, TGM4, DPP10, PREX2, SLC13A2, SLC10A2, NOXO1, RARB, TBX2, TMEM119, SOX13, ENTPD3, LRRC15, AFAP1, HEYL, HOXA2, F3, PALM, TCF21, SVEP1, PNMT, PRSS12, ENPP2, KIAA1210, FKBP1B, ABCB11, HOXA3, TCF7L1, FN1, C1QTNF2, BEST1, LPAR3, PPP1R17, NELL2, CYP4A22, ECEL1, FKBP10, ABCC9, EMID1, KCNJ8, NOX1, CFD, MADCAM1, CBY2, NICOL1, MGLL, TMEM278, MMP2, RAB7B, ACOD1, NOVA1, CDH11, CLEC3B, LYPD6B, NTM, PTGER2, ENDOD1, LMOD1, MMP27, EPHA3, PPBP, GPR153, FBXO15, EVA1B, FERMT2, TC2N, ISLR, MFAP2, RHOV, LTBP4, NT5C1A, GJC1, CALHM5, GFRA2, FRMD6, DEPTOR, GPX3, CXCL8, GLI1, C1QTNF5, CCN1, TMEM255B, MXRA8, LGR5, STK38L, COL6A1, PDCD1LG2, CORO2B, EGFLAM, TP53I11, FOXF2, WNT5A, SULF1, COL12A1, C11orf96, ADGRA2, SULT1A1, PYGO1, TASL, ABCA10, LHFPL7, SOX10, CPZ, MID2, GPX8, RUSC2, ASPN, PPP1R3C, LAMA4, COL18A1, RBP4, ST6GALNAC2, GLIS1, ALDH1A2, FLT4, HOXB4, ISYNA1, PTPRM, KDR, HFE, LHFPL5, NOS3, LYG2, GRIK1, ADH6, ECRG4, ADRA1B, FSTL1, CRHR2, KCNJ15, PRICKLE2, SYT15, CERCAM, EGFL7, TFPI2, SCN4B, PDGFD, HSPB1, NDRG4, GAS6, RNF152, GALNT18, ITIH2, FILIP1, ST6GALNAC1, MMP11, ERG, HOXB2, AOC3, HSPG2, NR1D1, CITED2, EMILIN1, KIAA1755, MEIS2, CCN2, LOXL3, ECSCR, TRIL, AEBP1, NKX2-3, SLC22A13, CDH22, GALNT14, LIMCH1, EBF4, CCN5, SLC28A3, CA4, MYORG, HAAO, GDF11, SMOC2, ALCAM, ANGPTL2, ANGPT2, SOCS3, PRELP, EFEMP1, CACNA1H, MTSS2, PTCH2, CNTN4, LRIG3, CAV2, PCDHGB4, ARHGAP28, FBXL7, HPCAL4, DMD, MPPED1, GLI3, SPON1, MMP17, RLN3, COL1A1, ANGPTL1, CAV1, CPO, NID2, PCDH12, DMTN, UNC5C, ZNF521, PTAFR, GJA4, DCN, DSC2, RASL12, GUCY1A1, FHL2, KCNA2, HTRA3, SYNPO, CDC42EP1, TPPP3, PLCD3, LRRC3B, COL5A1, PDGFC, CMTM8, LIN7A, SFRP5, FSTL4, CFC1, PGM5, RGS4, TNFRSF13C, CD9, FAM20A, CDH13, MAB21L2, ITIH5, BDKRB1, LIPG, ELN, TMEM204, FZD2, IL10, ADAMTS13, PLG, FOXF1, LBH, SCARF2, CD93, TNFRSF6B, BMP4, KIFC3, PROCR, RBP7, COL4A6, ANTXRL, UNC5B, STEAP4, MSRB3, CIBAR1, SGCA, ANXA1, HOXB5, ZNF488, MDK, LRTM2, HOXB3, PODXL, STC2, NBL1, COL16A1, CYP26B1, PTCHD3, CDH4, IGFBP2, FMNL3, SPARC, F10, AFAP1L1, PAMR1, ATP1B4, USP2, CBLN4, RNF122, ARAP3, ZPLD1, TNS1, GPR162, ACTA2, SLC35F2, DES, TMEFF1, TLCD2, COL4A2, LMO1, WNT7B, TESK1, AQP1, TLL1, CAVIN4, PDK4, G6PC1, KLF15, BMP5, CTSE, ANKRD33, PTGS1, CTBP2, KCNE2, WWC3, PDLIM4, ATOH8, RASD1, TMEM26, ADAMTS18, ITGA11, PGR, OTOP2, CNN1, MGP, CHRM4, CCDC9B, NKAIN4, MYOCD, RGS5, HOXA4, PROS1, MRC2, KANK3, KCNE4, ZBTB47, NCAM1, LPAR1, CCM2L, SDC3, DENND2A, PDGFRB, IL22RA2, TCF15, CD72, COL1A2, ME3, CNTFR, INKA2, SOX7, BGLAP, ALDOC, FGF10, HAS2, VPREB3, COL6A2, GAB2, FRMD5, NRP1, PHYHIPL, CLCA1, ARHGEF9, APLNR, SERPINB5, SEMA3F, SHROOM4, SLC26A1, VWF, BMP1, HTR1E, MYL4, CCN3, EHD2, ADAMTS14, ADIPOQ, PLPPR5, TIE1, TACR1, FMO3, ACKR5, TAGLN, TGFBI, METTL24, FOXO6, CCDC85A, FZD7, NKX2-5, KCNK16, ZNF423, RBPMS2, THBS1, RASD2, PDZRN3, RAMP3, PEAR1, NPNT, IGFBP5, JCAD, ARSH, RIPOR1, COLEC10, PROKR2, BMP6, P3H2, EDNRA, LCT, ADAMTS9, IGSF21, FHL5, NTN3, SHE, KLK6, CXCL12, COLEC11, COL4A1, PLPPR3, SIPA1L2, PCK1, DOCK9, SNED1, NDP, MMP7, FGG, PLPP3, WNT4, ARHGEF17, NR2F1, HOXB6, TPM4, HEY2, FMOD, LPAR4, THY1, FAXDC2, MOXD1
Column: 41598_2021_99566_MOESM5_ESM.xlsx-LB_week24-30-Unnamed_5
Caption: mRNA expression with the highest number of DEGs between week 16 and 24 (Table **S4**)  Supplementary Information 5

Genes (305): HOOK1, OSMR, LYG2, KIF15, HGH1, RBP4, ASS1, RAI14, PNMT, ZNF292, HMMR, RIMBP2, JAKMIP1, CEP170, CTNNAL1, GOLGA1, PCNT, ANKRD26, CEP89, SULF1, CCDC91, VPS13C, SSB, PZP, ZNF518B, SASS6, OGN, SMARCD3, CLIP1, ZNF800, LYVE1, CFAP97D1, IL18R1, SYNPO2, CHD1, CASP8AP2, CCDC66, CEP128, CENPE, PLCB4, MID1IP1, PECAM1, RESF1, GBE1, DAB2, APC, PNPLA4, CEP162, POLQ, ICE1, ROCK1, CLCN1, POLD4, CCAR1, BAZ2B, NCKAP5, PLEKHH2, SOCS3, B3GALT5, ZNF467, CD72, RPGRIP1L, LCA5L, SLITRK6, STEAP4, ST6GALNAC2, TLL1, METTL27, ANGPT1, TERB1, NDUFB7, LUM, NOL8, CEP152, AKAP12, MAP9, ZFC3H1, TTC21B, GALNT14, OPA3, U2SURP, SYNM, LRFN1, LCA5, THOC2, DNAH5, PLA2G4D, BLOC1S1, SMC3, STC2, SLC28A3, APOB, ZMYND8, PRP4K, CRX, ARAP2, GDPGP1, NIPBL, SLC61A1, PHLDB2, ETNPPL, NRG1, GOLGA4, TTK, LAMA4, LYAR, ZNF366, ACSM3, CCDC18, FRMD5, CCNT2, H2AC1, IL10, F5, FOXP2, CENPF, CEP295, CNTN3, SPINT2, SCLT1, GUCY1A1, SLC35A2, MYOF, KLHL4, BPTF, DOK3, BORCS6, PJVK, MOG, CDK5RAP2, COL8A2, FGL1, ABHD14A, GUCY1B1, NRXN1, CPAP, SMC5, SPDL1, PIGBOS1, ZBTB38, S100A6, TIPE3, TAC1, JMJD1C, PDS5B, ESF1, MOV10, ERG, BDP1, NRIP1, DPEP2, TMEM252, RBP1, BRCA2, ATAD5, NFX1, BRCA1, KITLG, BDKRB2, MST1, ERCC5, SUOX, ITGA4, UBE2L6, VPS13A, PCM1, RYR3, CDH5, CACNA2D1, SH3GL3, KNTC1, TUT7, MAST4, PHF3, NOXO1, C5AR2, MMRN2, SMC6, PLA2G2A, PRSS12, LRRCC1, MEF2B, ERCC6L2, KIF14, CDH22, ABI3BP, ZNF280D, SMYD1, PER2, COL9A1, ALDOC, MATN2, WDR13, KMT5B, N4BP2, MPP3, HFE, SMC4, RORA, CIP2A, RTN4RL1, MEA1, RPAP3, ASPM, IMP3, SLC5A11, DZIP1, NKTR, SSX2IP, MPHOSPH10, ZC3H11D, BOLA1, ARHGEF10, NEK1, KIF18A, PNISR, CDKN1A, HIGD2A, GCNT3, IQGAP2, PPFIBP2, SACS, IRAG1, ZEB1, GNB3, HAX1, LY6E, DOCK2, KNOP1, FGD5, CALD1, CDCA8, BRWD1, RDH16, CCDC141, PLCB1, ZNF770, APBA2, CCNQ, ZNF831, MYH11, CCPG1, RAD50, PPBP, IL1R1, MPP4, IFT74, MRC1, FER, ZNF507, ODF2L, MYOM3, COBLL1, CEP250, FGL2, CLDN7, CRLF2, OASL, SGO2, CSF3, SMC2, PPIG, NOX1, CD8A, SLC7A10, FILIP1, HAPLN1, UGGT2, ADAM23, FMR1NB, VCAN, COL6A6, NICN1, CCDC88A, IFI27L2, RTTN, ANKRD12, ART1, RAMP3, CCDC186, FSCN1, SLC13A2, RUNDC3A, ARHGAP5, CEP290, ACP3, AKT3, CBR3, ROCK2, PREPL, HRH1, TTLL3, IFITM1, KIF20B, ST6GALNAC1, AP5S1, ZNF654, LRRC17, MOGS, PRR14L, IL17RD, ADAMTS18, KIF27, HES6, ACP5
Column: 41598_2021_99566_MOESM5_ESM.xlsx-LB_week30-60-Unnamed_5
Caption: mRNA expression with the highest number of DEGs between week 16 and 24 (Table **S4**)  Supplementary Information 5

Genes (547): KAZN, CD226, MEX3A, INCENP, INPP4A, ITGA9, HMGCLL1, KLHL14, EVC, IRX6, INF2, PDE1B, PLA2G15, PTPRM, ESM1, GPR161, FZD6, BMP5, UBASH3A, MMRN2, IL22, GIMAP7, KCNK17, S100A12, RSAD2, NCOA3, MMP2, PROM1, AMY1B, GRK3, PSD3, CARD9, NHLH1, SYNM, IGFBP5, CD40LG, FHOD3, INHBA, MAP7D3, NEB, CDH11, DPEP2, PCNX2, MYH10, ASAP1, CETN1, SOCS3, RHOBTB3, TRNAU1AP, NCR2, SCN8A, CD4, DNAAF9, PKN1, KLF5, RTTN, SH2D1A, GRIK1, GPR68, SAMD14, GUCY1A1, MCOLN2, ZNF800, ATP8A2, CFB, CITED2, KCNH4, NOXO1, ASCL3, DCSTAMP, ADGRD2, NAV3, ITIH5, IL16, PARD6G, CCN1, ADGRL4, ANGPT1, CALB1, RASL11B, PCDHAC2, NANOS1, RFTN2, WNT9A, MATCAP2, PTGS2, ENPP7, CCR8, PCNT, WDFY4, CLMN, C19orf12, MPHOSPH9, TRABD2B, EPHB6, LYG2, LY6E, CILP, TRAF5, RARB, SAMD9L, KCNK16, MSX1, CD163L1, CDH5, MMP23B, NFKBIE, PRKD3, CDK14, THEMIS, CETP, CHRNA6, ATP10D, NRG2, ECEL1, PPM1J, ST6GALNAC2, KIF5C, FILIP1, ARHGEF9, TENM4, THSD4, PZP, ABI3BP, TNFRSF19, PPL, PITPNM3, ZNF521, SYT15, TC2N, JCAD, MEF2C, RAB23, SRD5A2, CFAP73, LRRN1, RAMP3, SUCNR1, GPX7, BPIFB3, C20orf173, TOGARAM2, LRRC37A, IFI6, ITK, OSBPL8, TMEM120A, SHISA5, TRPV2, GNB3, ABCB1, MCOLN3, SERPINI1, MPDZ, KLF17, FOXI1, IFITM3, KCNIP3, SPDEF, PYROXD2, AMN, AKT3, SAMD13, CCDC40, CALCRL, ERMN, BMP3, SOD3, RASGRP3, PREX1, GFRA1, SCUBE1, PCNX4, ROBO2, PDE9A, PODXL, HECW2, PPBP, VGLL3, SYK, ST3GAL1, SLC39A10, BHMT2, KNTC1, NRG1, KCTD4, LAMA4, RSPH10B, KDR, IL11, ARMC10, STON1-GTF2A1L, INSYN2A, SLC46A2, LGI2, SYNE1, CTNNA2, NPY4R, KCNS3, RASAL1, GREB1L, MSANTD4, IL17F, CIP2A, AOC1, MRC1, MOV10, AGRP, LMOD1, CDC7, FLI1, RBBP8NL, FGGY, CACNB2, C1QTNF7, WDR35, NEUROD6, MYCN, RNF2, USPL1, BLVRA, GBP6, SLC36A1, TENT5A, CCR4, CD72, SLC4A11, TFF2, GIN1, CDH22, SDCBP2, ANO1, GUCY1B1, DYNLT2, GPRC5A, FREM1, FRY, CMPK2, HOXB7, TSPAN1, TEK, NDST4, PECAM1, IL18R1, GFPT2, KIF26A, GRIP2, LZTFL1, NCAM1, HSD17B1, RERGL, PITPNC1, VCAN, BRSK2, IFIT3, PTPN13, LIFR, ANKFN1, CCDC9B, TMEM71, MMP13, GPRC5B, RHOV, TG, PHTF2, KMO, ITIH2, HECW1, DOCK8, HOXA6, NFKBIZ, SGCG, CAVIN4, GRK5, PDE1C, CDH6, CDK5RAP2, ITPR1, MARCHF1, TNFSF8, CALHM5, RASA3, FHL5, PLPP2, TMEM255B, ADAMTS3, MEIS2, MSN, SPECC1, PAX5, GSDME, IL18RAP, ANTXRL, NOX1, EXO1, BHLHE22, TNFAIP2, PDGFRA, SMARCD3, ARHGAP24, DRC7, DMD, RXFP1, C1QL4, CLCA1, TLR2, IRAG2, MX1, IL31RA, CAMK4, GRAP2, P2RY8, TGFB2, ARPP21, DCLK3, RANBP2, RIMS1, PLAC8, RASGEF1B, UGGT2, SH3GL3, MYBPH, CCDC146, BRD9, STOML1, CHPF, CCDC88A, CRISPLD1, HVCN1, SLC7A4, ARHGAP28, ATP2B2, AFAP1, CYYR1, AGPAT4, ARVCF, VPREB3, FMR1NB, SERINC2, IFNG, PI4KB, DPEP1, ITGA8, NPY2R, SEMA3D, S1PR1, MYOF, C8A, RILP, SLC13A2, SYNPO2, RPGRIP1L, FRMD4A, SLC25A29, SGPP1, IL7R, HOXB2, GASK1B, AQP1, SLC23A1, POU2F2, TRPS1, ZNF366, STING1, HDC, ARHGAP40, B3GALNT1, CASR, PPP1R17, STK17A, TRAT1, ARHGAP20, EGFLAM, ALDH1A3, CRYGN, SLC9A9, EOMES, PREX2, ENTPD3, ALPP, IFITM1, KLHL10, WNT5A, AICDA, LCAT, GPNMB, MPP3, HOMER2, SLAMF7, MATN1, TGFBR3, NEK1, PTCHD3, RBP4, MYH7, USP49, LAMP3, GULP1, PTPRB, CPA2, SAA2, NRK, HLA-DRA, OPRL1, CD163, CMTR1, SEMA6A, SYTL3, ACKR4, ESR2, LIN7A, MPPED1, MAPK8IP3, GATA3, ST6GALNAC5, MEOX2, SLC26A11, ABCA10, IFI27L2, TNFRSF6B, PDE7B, MCTP1, GPR183, IRF7, CDCP2, DYNC2H1, MST1, SNCAIP, SOBP, CD8A, PTPN14, COL4A6, UBE2L6, UNC79, SMOC2, HOXC5, USP28, BANK1, CCDC141, CPA1, SLC18A1, CD86, TSHZ2, FCGBP, CD28, SLC22A2, ASCL2, DBX2, CCDC66, OSMR, KIAA1210, ABCC9, DOCK2, ANK2, NRXN1, SLC27A5, CALCB, CCRL2, TMEM156, IL33R, TLR7, CEP192, KCNMA1, ASB12, CEP152, P2RX5, THBS1, FGFBP2, DOK5, MYO1B, LAMA1, LHFPL7, VSTM4, STK32C, POLQ, GCNT3, SLIT2, CPXM2, DNAH12, PLD4, CYP7B1, TXK, GLP2R, LRAT, PARVB, RXRG, GRIN3A, TAC1, ANKRD44, ZNF672, CFHR4, TMEM198, MAB21L3, OASL, SYNE3, CSF2RA, CD99, ALDH1L2, TMIGD1, C11orf16, TET1, TIAM1, B3GNT7, PFN4, CEP170, OMG, SALL1, KLC1, MTR, VEGFD, KIF25, ARMC2, LRIG3, TRANK1, B3GALT5, SOX5, CROCC, MYH11, DHX58, CEP95, HFE, CC2D2A, CEP15, DPP10, HOXA5, TNNT3, LIMCH1, MYOM3, NIBAN1, FLT3, IL12RB2, TRPV3, TNFRSF8, SMIM18, HELZ2, VWF, GPR141, UBXN2B, ADGRF5, CRYBG3, CCL17, HIC2, NUAK1, GJA1, TMEM131L, SPIRE2, CARD11
Column: 41598_2021_99566_MOESM5_ESM.xlsx-LSL_week10-16-Unnamed_5
Caption: mRNA expression with the highest number of DEGs between week 16 and 24 (Table **S4**)  Supplementary Information 5

Genes (67): SLC10A2, CCN3, CORO2B, RBP4, CDH22, LYG2, STC2, SIPA1L2, IL10, PCK1, NOXO1, RFLNA, SLC35F2, SOCS3, PDE9A, G6PC1, CLDN1, TMEM278, ACOD1, LRTM2, CTSE, DUSP26, PTCHD1, ALDH1A2, TGM4, ADH6, IL22RA2, MMP7, FMOD, RHOV, RAB7B, TNFRSF6B, SLC26A1, OTOP2, IL22, RTN4RL1, TTR, KLF15, ETNPPL, B3GALT5, CXCL8, CCN5, NR1D1, CYP2C18, PDK4, FAXDC2, KCNK16, PACRGL, TC2N, CXCL14, LDLRAD3, FGG, ST6GALNAC1, PTAFR, SERPINB5, CA4, TMEM252, ZPLD1, ADAMTS18, DSC2, EPHA4, PLG, SLC13A2, RHAG, RD3, CYYR1, ABCB11
Column: 41598_2021_99566_MOESM5_ESM.xlsx-LSL_week24-30-Unnamed_5
Caption: mRNA expression with the highest number of DEGs between week 16 and 24 (Table **S4**)  Supplementary Information 5

Genes (227): IMP3, IRAG1, SCLT1, ARAP2, KITLG, DNAH5, FAM171A2, MYOM3, SRFBP1, PHLDB2, CCDC73, PCM1, ATAD5, CP, VPS13C, ECM2, ADAMTS18, CEP89, MAST4, ART1, MOGS, SLC35A2, CHD1, AHCTF1, RAD50, LRRCC1, FBXL22, PPP1R9B, CFAP44, RIMBP2, TEX9, CASP8AP2, IL18R1, KNOP1, IFT74, ZMYND8, NAALADL2, TRIP11, DMXL1, THOC2, SACS, BRWD1, NOL8, PC, ATXN2L, SLITRK6, COL6A6, SMC4, SASS6, CCDC66, ZFC3H1, ANGPT1, ZNF518A, TRNP1, CENPE, FAP, TMPRSS6, SMC5, TTLL7, BMX, ANKRD26, PLCB4, DDX60, PTPRC, ABHD14A, CCDC18, ZNF507, CCDC141, KLHL41, PER2, NEK1, MATN2, VCAN, SPP1, NICN1, SUOX, CCDC88A, HMMR, KIF18A, SPINT2, HLA-DRA, POSTN, GDF10, LYAR, RPAP3, LCA5L, KIAA0753, NIPBL, APOB, ROCK2, TTC21B, TUT7, EGR2, IFI27L2, KIF14, KIF27, CEP250, SEMA3A, TTK, HIGD2A, FMC1, LRRC17, EEA1, HES6, DICER1, SYNM, FCHO2, SMC2, GBE1, FMR1NB, CCPG1, ZNF654, MYH11, ZNF467, APC, NKTR, CRLF2, PPIG, NR1D1, SSX2IP, FER, RASA2, PHF20L1, JAKMIP1, PRP4K, MYOF, IQGAP2, DOCK2, TMF1, UNC79, CDK5RAP2, IFITM1, ZNF280D, SMC3, ITGA4, RGS13, ICE1, CLDN7, DNAH12, SLC27A2, ZNF292, COL8A2, LYVE1, RDH16, B3GALT5, LAMB3, PPFIBP2, PDS5B, CDKN1A, SYNPO2, ASPM, H2AX, HRH1, OPA3, CRX, ST6GALNAC1, HAX1, PRLR, CLMN, CPAP, ALDH16A1, RB1CC1, FGL2, DOCK9, CEP135, TERB1, METTL27, CCNQ, HGH1, BRCA1, VPS13A, KIF20B, ASPDH, SLC7A8, MPHOSPH10, CACNA2D1, SNCG, ANXA4, ERCC6L2, DZIP1, GOLGA4, RESF1, N4BP2, CEP152, CLIP1, ROCK1, ACP5, AGR3, NRAP, BRCA2, ZNF770, BAZ2B, CA3, CEP162, AP5S1, ZBTB38, BDP1, RBP1, OVOL1, BORCS6, AHI1, SFT2D3, GPRC5A, FILIP1, PLEKHH2, ALDH1L2, FGF22, RAI14, COBLL1, MMRN2, ESF1, CTNNAL1, TSPAN31, ZNF518B, OTOP2, PIGBOS1, CNTRL, CCAR1, SGO2, RBP4, SYTL2, WDR13, ATRX, TCL1A, CENPF, ADAMTSL5, USP16
Column: 41598_2021_99566_MOESM5_ESM.xlsx-LSL_week30-60-Unnamed_5
Caption: mRNA expression with the highest number of DEGs between week 16 and 24 (Table **S4**)  Supplementary Information 5

Genes (122): KREMEN1, PRSS22, ABCB4, HSPB7, ACR, CCDC9B, CA7, MR1, SPMIP7, MTURN, TRIQK, ABCC8, BTN2A1, SLC7A10, ROR1, HORMAD2, RFX4, MPZL1, CDCA8, KCTD7, CHST14, MEIG1, FBXO15, IRX6, RECQL4, AKR1E2, PPP1R3D, CHAC1, DLX3, ASIC1, TLR2, ITGB8, TOGARAM2, NTMT2, GIMAP7, DRD5, AMY1B, F8, BRICD5, PTPN13, CELF5, CYYR1, CTRB1, KCNAB1, CCL16, ODF2L, GPRC5A, CA6, IGDCC3, FRMD7, EPHX4, STMN2, CCT3, CTRL, CPA2, KIF12, FRZB, TTC9, LRRN4, GPR68, GBP6, HFE, SLC27A5, COL9A3, PLA2G1B, STMN3, SSTR3, SORL1, GRM7, HYDIN, PRSS3, CPA1, MYH7, CRTAC1, CSMD1, FRMD5, ZNF543, ARSD, CHADL, CALHM6, BEND6, CIBAR1, C22orf23, VEGFD, CD8A, MMRN2, FKBP6, WSCD1, CTRC, MAP1LC3C, GLDC, GCNT3, IFITM1, DHDH, CBR3, PTCHD1, TRH, COL9A1, CD163, WRAP53, GGT5, TGM4, LRFN5, HCK, PTER, NEB, CLEC2B, PCSK4, SUN5, QPRT, LHCGR, ARMH4, LGALS3BP, TMIGD1, KRT5, S100A1, ASB12, IL1R2, CAPN3, ADCY8, PLCB4, LRRC43
Column: 41598_2021_99566_MOESM3_ESM.xlsx-LB_vs_LSL_week_16-Unnamed_5
Caption: stages (week 10 and 16) revealed a total of 43 and 50 DEGs (Table **S2**)  Supplementary Information 3

Genes (641): GHR, VEGFD, CYGB, GREM1, PCDH12, FOXF1, LAMA4, DENND2A, GDF11, CD34, PROKR2, COL16A1, PCDHGB4, CBR3, VWF, ASPN, TENM4, ELN, ADIPOQ, COL4A6, SCUBE3, COL5A1, FGL1, ITIH5, MATN2, INCENP, ANK2, PCSK4, KCTD4, NOVA1, COLEC11, SLC29A4, MAMDC2, MOXD1, SYNM, SOX10, TPTE2, ZNF488, RGS4, SLC19A2, PDGFRB, CSMD1, VCAN, LRRC15, CCN2, WNT9A, HMGCLL1, SYNPO, RRAD, TMIGD1, GUCA1A, GGT5, FAT4, PXDN, FERMT2, CRMP1, MMRN2, EMID1, LGR5, CORO2B, LHFPL7, CELF5, EHD2, CNTF, TRIL, TASL, LRRC49, SPMIP7, PAMR1, OGN, ABCC9, COL6A2, KCNJ8, COLEC10, SLC27A5, KANK4, FKBP1B, SYT12, COMTD1, PGM5, SNED1, PKIA, PRKG1, ITGB8, SGCA, TGFBR3, UNC5C, ADAM22, ALDH1A3, NID2, FKBP6, GASK1B, KCTD15, LOXL3, CD163, NRXN1, ARSH, ZNF521, GLP2R, MTSS2, CERS4, ITGA7, NCAM1, SARM1, CALHM6, WFDC1, HCK, PCBP4, ZC2HC1A, GPR20, TFCP2L1, CHIA, TMTC4, GBP6, OLFML3, CAVIN1, RECQL4, MYH11, IRX6, ATOH8, VWA1, RAMP2, CSF3, FRZB, TNMD, SOX13, HSPB7, ACTA1, DHDH, LAMA1, CNN1, RBP7, TACR1, ARHGAP28, SPARC, IRAG1, FAM20A, NXPH4, CDC42EP1, SULF1, CRTAC1, DPEP2, ZFYVE28, GLI1, MXRA8, LAPTM4B, KLK6, BDKRB1, HOXB6, ABLIM3, MRC2, EGFL7, RARB, COL9A3, PDGFC, SMYD1, ADAMTS13, PPP1R17, FCGBP, PDK4, KIRREL1, ACKR3, TESK1, RNF122, CA6, HOXB5, TTC9, KCNAB1, AKT3, SDC2, CD8A, CD36, TMEM204, DLX3, IL33R, FN1, NDP, THSD4, KNG1, ITGA8, ERG, EDN3, ZNF423, PAPPA, COL12A1, MAPK10, ENTPD3, KCNA2, TBX2, SHE, FST, NPNT, DCN, EMILIN1, ROBO1, STMN3, ITIH2, GJC2, COL1A1, KCNC4, TMEM100, ARHGEF17, ANGPT4, SFRP5, OLFML2B, MYOCD, NELL2, ARHGAP40, ASTN1, IGSF10, HES1, HFE, ANXA4, C1QTNF2, ANTXRL, OSR1, ESYT3, GLI3, LMOD1, AQP7, HOXA2, CLDN1, TMEM278, SEC14L3, EDNRA, FLT4, ADRA2C, NRN1, PTPN13, HOXB4, TMEM26, SLC9A4, REEP1, GJA8, CRYBA1, NKX2-3, CAVIN4, CDH4, SERPINH1, LYPD6B, MPDZ, WNT2B, TCF15, CHST1, HOXA3, C1QTNF5, ATP1B4, METRN, RFX4, CEMIP, FBLN1, C1QTNF6, RASL11B, DRC3, MMP23B, C1QTNF7, ITGB7, QPRT, MSC, FOXF2, SNCAIP, MLIP, FHL5, GFRA1, CDH11, ADAMTS14, PPFIA2, ECEL1, COL26A1, NTNG1, GPR162, CCL16, DPYSL3, SLC22A13, COL6A1, CAPN3, MMP17, RASD2, HSPG2, REG4, SHROOM4, CKM, CACNA1H, ATP13A4, LTBP4, B3GAT1, ASS1, FNDC1, AGMAT, LIMCH1, MMP11, SEMA3D, CXCL8, LRFN5, THSD1, CNTN4, MMP27, S100A4, KCTD7, ADGRL2, FMNL3, PPP1R3D, ADAMTS1, SMOC2, PPDPFL, F2RL3, KIF3C, AFAP1L1, SPON1, ACTA2, MRC1, TDRD1, GAS6, PDLIM4, CELSR2, CDH5, MAGI2, HHIP, FGD5, EBF4, STEAP4, MYLK, CCN4, TLL1, CERCAM, B3GALT5, SOX7, KDR, WNT4, HSPB1, CD8B, NTMT2, ME3, SLC6A11, SYT15, COL3A1, GRIK1, LRRC8C, FMOD, F10, TAGLN, NGEF, ITGA11, ANO1, SUCNR1, PDLIM3, LGALS3BP, FRMD6, RNF152, PTER, CDH22, ARSI, SLC7A10, GUCY1A1, LRIG3, RYR3, CES3, CDH23, HPSE2, PSD3, RUSC2, ASB12, ADGRL3, DIPK2B, SUN5, OVOL1, PDE1B, COL4A1, RAMP1, DAB2, COL6A6, MARCO, TMEM47, UNC5B, RASL12, RGS5, FBN1, ANXA1, BMP7, CLEC2B, XKR5, COL18A1, BGLAP, KCNH1, PTPRM, PDZRN3, JAM3, GLT8D2, COL17A1, NOS3, MSRB3, METTL24, C11orf96, SEPTIN10, GJC1, SLC6A18, CAPG, KCNMB4, PROS1, LIPM, ADCYAP1R1, NECTIN4, KAZALD1, ADAMTS19, PLPP3, NTM, WRAP53, AADAC, ABI3BP, GPX8, EGFLAM, AKR1E2, SH3GL3, FMO5, FBXL7, PODXL, PRELP, APLNR, MGP, EVA1B, PDGFRA, DES, PROCR, NOX4, AFAP1, SCARF2, DRD4, ARMH4, WWC3, GSDME, PEAR1, GRID2, MYL4, ARNT2, GALNT14, TP53I11, TGFBI, SMARCD3, GYG2, CFD, PTCH2, F8, DRC11, ELAPOR2, SSTR3, STK32C, MSMB, KIF26A, CRHR2, IMPG2, ATP2B2, BRICD5, THBS1, PHLDB1, LRRN4, CLMP, RLN3, LINGO1, TGM4, LIFR, CLEC3B, GJA4, FSHR, MTURN, FZD2, DLC1, TNS1, IGFBP5, VSTM4, JCAD, CBLN4, TMEM132E, BMP5, HAS2, NRP1, MXRA7, MYH7, NKX2-5, FILIP1, KCNE4, CHADL, SPTBN2, ADAMTS9, MMP2, MPPED1, MAB21L2, SLC2A4, GPAT2, PRICKLE2, SHANK2, TIE1, SEMA6A, MAPK12, WNT7B, ANGPT2, CMTM8, RAB34, HLX, CADM3, ADAMTS2, MGLL, MR1, CCL23, DPT, AGTR2, GIMAP7, HSFY2, LRTM2, LRRN1, TCF21, ADGRL4, BICC1, TRH, LOXL1, ISLR, FREM1, DBX2, NTN3, FIBIN, CPXM2, PTGS1, BBS12, LPAR1, HOXB3, POU6F1, BOC, PLXNA4, ESR2, GCNT3, HAPLN1, SV2B, CFC1, UGGT2, ART1, ADRA1B, CCT3, ALPL, AQP1, COL9A1, HOXA4, HOXB2, DPP10, MYL9, HOXC4, ROR1, MEIKIN, FHL2, ESM1, KIAA1755, CNTFR, ABCC8, HTRA3, COL4A2, ADCY3, IGFBP7, EMCN, EPHX4, SOX18, PDGFD, NID1, EDNRB, LTBP1, KREMEN1, TFPI2, CD200, CCDC9B, GYS2, RAMP3, PTGER2, IL1R1, ASPHD2, FRMD7, TMEM108, NSG1, CCDC85A, MCAM, NT5C1A, GJA5, COL1A2, PDGFRL, CBY2, GPX3, TMEFF1, CHRD, EFEMP1, ARSD, HTR1E, NEIL2, SLC12A5, CRABP2, RASSF8, PHYHIPL, IL20RA, MYCT1, MAP1LC3C, ASIC1, SDC3, EMILIN2, COL5A2, COL6A3, MADCAM1, CCN5, SDK2, PREX2, PLEKHH2, BEST1, KIAA1210, ODF2L, FGF10, TNFRSF19, COL13A1, TENM2, EPHA5, UPK1B, SLC7A13, WNT6, AKAP19, TMEFF2, SIAH3, LOXL2, LRRC43, SYNPO2, SPEF2, TOGARAM2, TNFAIP2, MAZ, SEMA3A, CAV1, WSCD1, CD14, ACHE, OLFM3, CTBP2, CCN1, NDNF, COLEC12, LHFPL5, CYYR1, ENG, MMP16, LRRC17
Column: 41598_2021_99566_MOESM3_ESM.xlsx-LB_vs_LSL_week_24-Unnamed_5
Caption: stages (week 10 and 16) revealed a total of 43 and 50 DEGs (Table **S2**)  Supplementary Information 3

Genes (136): CA6, OGDHL, KCTD7, DHDH, GLDC, WSCD1, CD163, CP, ARSD, AQP7, NKX2-5, CLEC2B, ARMH4, CYP1B1, LRFN5, B3GAT1, GIMAP7, DPT, SORL1, AKR1E2, CNP, SAXO2, TGM4, COL9A1, CDH22, LAPTM4B, RECQL4, CRABP2, DRD5, PDLIM3, CCDC60, FMO5, RAB36, EPHX4, BRICD5, TRH, MOG, CD8B, MSMB, CBR3, GJA8, KIF5A, SLC28A3, CELF5, FRMD5, MMRN2, KREMEN1, SSTR3, STMN2, COL26A1, TOGARAM2, TYRP1, VEGFD, SUCNR1, KCNAB1, B3GALT5, DSC2, LRTM2, USP2, CSMD1, GBP6, CRTAC1, SPATA4, KCNJ15, SHANK2, ADCYAP1R1, DEPTOR, REG4, CKM, WNT7B, ADGRV1, IRX6, LRRC43, USP35, DTX1, CHADL, HEPHL1, SNCG, ADH6, RYR3, PRSS22, CRMP1, ETNPPL, CDO1, ASIC1, CALHM6, CFAP97D1, CSF2RB, PCSK4, CD8A, DRC11, SLITRK3, GLT8D2, RFX4, QPRT, NOG, CAPN3, ODF2L, ATP13A4, HCK, PLA2G10, LRRC17, IL1R2, STMN3, NTMT2, HFE, MAZ, FBXO15, PPP1R3D, SUN5, COL6A6, CIBAR1, MR1, ADCY8, MMP13, FKBP6, HMGCS2, KIF12, GALNT15, CAPG, CCL16, WRAP53, SLC27A5, TMIGD1, CTRB1, ASIC2, SIAH3, SPMIP7, SLC7A10, CHST14, CYYR1, BEND4, ACKR3, COMTD1, MTURN, FRMD7
Column: 41598_2021_99566_MOESM3_ESM.xlsx-LB_vs_LSL_week_60-Unnamed_5
Caption: stages (week 10 and 16) revealed a total of 43 and 50 DEGs (Table **S2**)  Supplementary Information 3

Paper: PMC8505660
